Paper: PMC11200562
Gene lists read by software from the paper's tables and supplementary files (Rummagene). Names were converted to human gene symbols, whatever the organism studied; row order is not kept.

Column: bioengineering-11-00584.nxml-Table_1-Up-Regulation
Genes (7): CDHR1 CSTA HSPA6 KIF1A LCN1 PIP5K1B ZBBX
